Paper: PMC5216338
Source: Rummagene, which extracts columns of genes from supplementary tables. Genes are given as human symbols even where the study used another organism, and not in the table's order.

Column: srep40251.nxml--Target_genes
Caption: for real-time PCR with a Mx3000 P Real-Time PCR System (Stratagene, USA). All primers (**Table 1**)  Nucleotide sequences of specific primersPPARαCPT1αGRCOX1COX2COX3ND1ND2ND3ND4ND5ND6ATP6CYTB18 S rRNAmtDNA
Genes (11): MT-ATP6 MT-CO1 MT-CO2 MT-CO3 MT-CYB MT-ND1 MT-ND2 MT-ND3 MT-ND4 MT-ND5 MT-ND6
